Gene lists read by software from the paper's tables and supplementary files (Rummagene). Names were converted to human gene symbols, whatever the organism studied; row order is not kept.

Genes (1797): SERTAD4, KHNYN, ARMC10, SOCS3, TP53INP1, TPM4, DENND5A, SAP30, RGS7, CCDC117, GCLM, MSI2, VDAC3, ARL8A, MEIS2, PFN2, HEG1, SACK1G, BCAR3, HRH1, FOXP4, PALS2, PDS5B, CAPN1, PLD2, KCTD6, KIF21B, RGL1, CCDC57, ECE1, PPTC7, CBX6, LHFPL2, DIDO1, TTLL11, SFMBT1, ZCCHC3, SFXN1, SLK, PAIP1, SLC7A6, RHOBTB1, SOCS7, PODXL2, TMED7-TICAM2, CBX8, TCF7L2, ARHGEF40, CSNK1E, CXXC5, ZBTB38, CAMSAP2, SYPL1, BACH1, HES7, TAMALIN, EIF4H, MAP7D1, PLEKHG6, LRRC47, TBC1D20, UBE2N, PKIA, KDELR2, PER2, SNAPC4, DISP3, TJP2, ZNF609, CPOX, KMT2B, SMURF1, MACO1, MLXIP, PKM, ASB1, SAMD4A, PROS1, APBA1, NEDD4L, CBX4, TRRAP, AKT3, PSIP1, POM121, TDRD7, CINP, EXT2, HNRNPL, ITSN1, NREP, ATRIP, CHMP4B, GRAMD1A, INAFM1, HIVEP2, LIAT1, CAMK2D, SPRY4, ERI3, ATPAF1, ARHGAP28, SF1, ZC3H7B, NAMPT, PLAU, TRIM44, CPSF6, ZNF800, HINT1, DCTD, ZNF853, NRG1, TSPAN5, GNA12, ORAI2, PYGB, GIGYF2, MACF1, LIMD1, FGFBP3, ZHX3, KDM1A, H6PD, CDC34, PCNX1, RAB15, JARID2, HMGN1, EOMES, TBC1D30, HSD11B2, KIFC3, CLUH, ARHGEF11, SPTAN1, WAC, PTOV1, NHSL3, GSK3A, TNRC6B, KHDRBS1, ZDHHC14, C17orf58, UBN1, ATP2A2, MMP15, NAV1, SLC52A1, SHF, REV1, MLPH, SMARCC2, TMEM64, FAM131C, KRAS, BCL3, RNF227, SOS2, SYNGAP1, LTBP4, CPNE5, CHKA, RC3H1, FNTA, CITED4, MLYCD, CEBPG, HIPK3, DNAAF9, ZRANB1, TUT4, LACTB, ARHGAP20, MGAT5B, PLEKHG1, DYNLL2, VPS26B, MIDN, PPIF, LUZP1, MTMR12, MFSD12, COQ2, NPTXR, OXR1, NOG, LRRC8D, SLC4A11, PREX1, CTBP2, DAB2IP, PLEKHG5, GNAI2, UBE2O, PAQR8, GNG12, PRPF40B, CABLES2, PRICKLE1, TMEM181, MAP2, PDIA6, RELT, ANKRD44, PRKCA, ALOX5AP, GET4, PC, KIAA1549, ARID4B, ATXN7L1, SAMD4B, PIK3CD, RDX, ATXN7, KPNA4, HEXD, PIAS4, USP25, ULK4, DHRS13, USP3, ADCY6, HPCAL1, SPIN1, PANK1, DYNC1LI1, ARHGAP32, RNF146, PELI1, QTMAN, PTX3, TMTC4, NAV2, METTL2B, MCU, MDFIC, TGFBRAP1, TAC4, FBXL14, ANKRD13A, SBF2, NATD1, NR4A1, EPC1, SETD7, MET, PHF21A, DNMT3A, IBA57, DUSP3, RAPGEF1, ZMYND11, B3GALNT2, PGD, ZFP64, ENPP1, SBNO2, DIS3L, WNT10A, FBXO33, TRIOBP, PIGZ, ITGB5, SLC71A1, SLC2A8, DPY19L3, GSPT1, UBE2Z, TAF5L, FDX1, ETV6, MCC, CSNK1G3, SHOC2, TMEM184B, CCSER2, CROCC, SH3RF1, PURB, VPS54, MYO5A, BCAP29, GPR62, STRN4, SPNS2, GAMT, SLC20A1, ZFPM2, GRK2, ZBTB25, ABTB1, BPNT2, ZBTB20, KLF7, HMGA2, LIN54, NEK7, NOVA2, MOSMO, ERRFI1, PXK, HTR7, SMIM19, AP2S1, KEAP1, GXYLT1, GPSM1, BBOF1, ZFAND3, HOXA11, PIK3R2, ACE, CDYL2, ABHD17B, RNF144A, DEDD, MRFAP1L2, SPR, STAU1, CLIC4, TTLL12, GRSF1, ZNF318, IRF2BP1, NFE2L2, EDIL3, URGCP-MRPS24, TIRAP, OGFR, PLPP3, MED26, FOXL2, ITPKB, NXPH3, ITGAV, MEX3C, PTPRE, TNK2, CHSY1, NCOA6, SASH1, TNFAIP2, ADAMTS7, SVIL, HMGB1, AKAP7, PTEN, LAMC1, UHRF2, PITPNA, KLHL35, CISD3, CCDC71L, TJP1, GZF1, PPP6R3, SLC4A7, RILPL1, CYRIA, RER1, ASPSCR1, PXN, C7orf25, GGACT, TPBGL, TMEM238, MSRB2, HDAC7, LRP8, GNB5, MAP2K1, BRI3BP, SRXN1, OGFRL1, MPP3, INTS15, VPS4A, CDV3, ZNF319, PIP4K2B, RPP25, MAPK8, ATP11A, ABHD3, HIVEP1, ARHGEF37, XPO4, CYTH3, UNC119B, ZDHHC18, NPHP3, EI24, FOXP1, GPCPD1, ADAM10, MADCAM1, SMARCA4, MTMR10, TMEM263, FAM124A, ARHGAP39, ECI1, CMPK1, GLUD1, CTF1, PPP1R1B, SLC25A29, CORO1C, MAN1A2, GNL3, NR5A2, PRSS48, CNOT3, CHMP5, PLPP4, IPO5, DNAJC5, APLP2, DYNLL1, BAHCC1, SLC16A8, MAP1B, PTP4A2, LHFPL7, NAALADL2, UST, CLPTM1L, RNF216, RAB12, ITGBL1, SCN8A, NCOA5, EML1, NFYA, GDPD5, WDFY3, VASH1, IFFO1, RAN, SKIDA1, TBC1D8, SP1, THAP1, ATP1B3, PLCL1, SLC9A1, CCDC9B, PAM16, GARRE1, MYO1C, LLGL1, TWSG1, MAP1LC3A, KLHL5, RHOBTB3, CKS2, CAMTA1, CCNJL, UXS1, TENT4B, ARHGEF10, ZNF148, DENND5B, NCS1, NFKBIZ, SMAD4, RANBP9, SEMA6B, RNF217, CDR2L, GARNL3, RALGDS, PPP1R37, SETD2, SANBR, ANKH, KLHDC2, LMO4, CD34, ETS2, CDK17, ATP8B2, OAT, JAK1, LIFR, PTPRG, KIF27, ZNF746, SAMD13, MARCHF6, AOPEP, COL18A1, WDR18, PRSS36, OSBPL5, MISP3, ITPKC, SUV39H2, SGK3, AGPAT2, CHFR, SFPQ, STPG4, HIVEP3, SCCPDH, ZNF580, GNG5, MRC2, TERF2, LAMP1, CLCN7, TUBGCP2, DENND6B, HEY2, TOB1, ZNF618, ZNF653, TMEM51, TNFRSF1B, LIMS1, RPS6KA5, NIN, SGPL1, CHD7, LDLRAD3, FSTL3, GJC1, PPDPF, STAG1, ZNF354A, PTPN11, TRIM24, ZFAND4, CKAP5, DNMBP, CARHSP1, BMAL1, METTL9, FBN1, CDYL, RAD54L2, ZBTB10, INTS6, LIN7B, RPS27L, ZHX2, FAM168B, SLC7A5, PATZ1, ZNF652, GKAP1, DDX47, SHROOM3, POGZ, ARHGDIA, COTL1, CHAF1A, CDCA4, RPS19, CAPN15, P3H4, EDEM1, SERPINB6, DHX9, DCUN1D1, TK2, SESTD1, IGFBP7, ADNP2, KIAA1958, TCF12, RNF220, NFYB, ERN1, FRAT1, RIN3, EPS15, CUEDC1, SMAGP, HOXB8, KCTD18, UBXN2A, PITPNM2, DEK, H2AZ2, TMEM255B, PI4K2A, ACTR1B, ARRB1, PMEPA1, TGFBR2, UBALD2, IFT54, KAT2B, MGRN1, TEX2, STK3, RASSF3, MARK1, PDIK1L, LRIG1, YBX3, HOXB4, MAP6D1, AP1S3, ITGB3, CDC42, RASIP1, KATNBL1, AVEN, FOXJ3, SETD1A, SGMS2, B4GALT5, CLMB, CRPPA, DAZAP1, RAP2A, TCF4, CMTM3, ZNF592, CD81, DAP, FJX1, ZNF282, XPO7, VPS26A, LMTK3, UBE2I, ACOT7, DNPH1, EVL, PIF1, KLHL42, SYNJ2, LRRC75A, SDK1, DTX4, ARID2, MREG, PRNP, ADORA2B, MAP2K4, ANKRD40, CCN2, C9orf50, TRAP1, CREB3L1, UBE2S, HAS3, LARP6, TBCD, N4BP1, RNF169, TMEM185B, TDRD3, MAPK8IP2, CEP170, FOXN3, CDC42EP1, BICRAL, BMPR1A, ZC3H12C, SPINDOC, ITGB1, ETS1, AJUBA, ZNRF1, KLHL2, DPYSL2, ARHGAP17, DNM2, THSD7A, NAP1L4, TBC1D9B, DHX32, MPDZ, GIT1, RYK, NECTIN1, SLC25A42, PFKP, SUMO2, CCM2L, GLTPD2, GLIS3, SSH1, PFKFB3, FAM171A2, TACC1, CHAMP1, KANK2, ITPKA, ASAP2, DYNC1LI2, MRI1, MYO9B, CLK3, UBE3C, MEAF6, FNDC3B, CMTM7, SMAD2, BAZ1B, DUS1L, DLST, TRIM47, YPEL1, ATP11B, ZC3H7A, RALGAPB, CERK, CYB561, PDCD7, SNED1, SUN2, FAM229A, BLMH, CSF1, BNIP3L, SNCAIP, MAP4K4, TXNDC5, FRAT2, SAP130, USP49, SPATA20, POGLUT3, FRYL, SH2B3, CTAGE1, BMP4, CAPRIN2, NFIA, VWF, MYRIP, WRNIP1, RFXAP, MIDEAS, WDR81, PRDM2, ZNF445, TRIM33, NEDD4, SOS1, EIF1AD, SH3BP5, SMAD6, ZBTB39, PTPN21, PRDM4, SLC7A2, RUFY2, DHH, OSBP, ZNF423, CAMK2N2, VPS13D, ARFGAP3, BAIAP2L1, IRF2, FBXO21, SLC25A33, ZDHHC23, GPR161, TNFRSF11A, ARFGEF1, TRAPPC3, ZFPM1, ZFAND6, FNIP2, RHEB, KBTBD2, ARF1, YWHAZ, TAF4, BAG3, PTPRB, TOX, MYO15B, CDC42BPA, TBK1, CRACDL, MACROH2A1, ID3, TMEM245, TSPAN9, ASAP1, TM7SF3, GCLC, KANSL1, PTAR1, CHAC1, SOCS6, SGSM2, WHAMM, ARHGAP29, SEMA4D, CNNM4, CBFA2T2, ZNF518B, FAM241A, MCMBP, APPL2, RPS6KA4, NFKBIA, RANBP1, GPAT4, PXYLP1, SLC16A3, CAPZA2, ZNF710, AHCYL2, UBAC1, SEPTIN8, PRDM15, SEMA4B, HDLBP, DUSP10, CACHD1, DPY19L1, TET3, ARHGAP26, SENP5, PIM3, ANKRD52, SOX4, KDM4B, UCK1, USP28, SYNGR2, SRSF4, NT5C2, CREM, NCOA7, VCL, FGD5, RNF135, ME2, STK35, XPNPEP1, CSRNP1, FBXO45, DGKD, FAM228B, FAM53B, DENND1B, PIM1, DCLK2, CCDC138, PEAK1, NAXD, FOXK2, ZFAND5, BTG1, GOLGA3, MAP4K5, IKZF2, PPP2R5C, FNDC4, SLC35E1, SNX24, EIF4ENIF1, MOV10, CERS6, MYRF, FMNL3, ZNF706, TMEM201, KLLN, PUF60, ZHX1-C8orf76, HTRA3, TIAM2, TSPAN3, MTURN, UBN2, ACVRL1, ATP5F1D, CHPT1, RAD23B, MARK4, ZBTB7A, UBE2D4, SPRY1, GAN, HEY1, ARFRP1, YAP1, RUNX1T1, FERMT2, BACE2, TARBP1, TLCD1, BANP, LCTL, INO80, CTPS1, RHOC, RIC1, RADIL, TAF5, PTGS1, TP53BP2, MSANTD2, CEP170B, UBE2M, PRSS27, ACVR1C, ABCA3, ZNF341, INPP5F, ZBTB46, RALB, NR3C1, B3GNT5, GNAQ, TNS2, MKI67, KCTD12, BZW1, ELK4, ATL2, PTBP1, MYO18A, TPK1, SSH2, AKAP1, MPND, CREG2, ZNF664, LMBR1, XPO1, SEPTIN9, RELB, C1orf122, SEC63, TRIO, HIPK1, CHST10, TIPE3, PITPNC1, FIGNL2, NRF1, SPSB1, TMX4, PLEKHA8, PROC, BLOC1S4, BLTP3A, FCHSD2, EPN1, CAMKK2, BMP2, UBALD1, SLC30A4, NIPSNAP2, PIK3CB, RHBDF1, SLC38A2, ATRN, SMURF2, RELA, USP24, RNF166, JOSD1, SLC39A14, TM2D3, FCHO2, NADK, ZNF839, GPR135, ZNF516, GPX4, RILP, HP1BP3, PRKCE, ARFGEF2, GATAD2A, HAAO, CAST, COLEC12, NUFIP2, CHRNA5, ANKS6, UNC5B, CCND2, RERE, DNAJB1, TSKU, OPN3, SPPL3, PKNOX2, DCBLD1, INPP4A, TNPO1, FYN, C1orf159, RHOB, ULK2, PAWR, BRPF3, MBD3, AHDC1, RABEP1, ITSN2, NUDT19, KDM7A, ARHGAP42, ELF2, SYT7, ILKAP, TATDN2, GNG10, ZNF398, TGIF2, MYH10, LTBP2, CLN6, EP400, L3MBTL3, ST3GAL5, XYLT2, CALM1, USP12, PHC2, RARG, CD47, SLC25A24, FLT1, GPR157, ARRDC2, GTF2H5, SPTLC2, GPR150, BPTF, PSD3, CNIH1, SLC8A1, MARCKSL1, TBC1D9, SH3PXD2A, CASD1, CDKL1, NDST1, TET2, SELENON, TIMM13, ANXA11, GID8, EID2, COL27A1, RFX3, CSK, AKIRIN1, PPP3CB, ATXN7L2, TM6SF1, MIB1, NIBAN2, AKAP13, LIN9, JPT1, SNX5, STIP1, STK17A, XXYLT1, SMAD5, GATAD1, TTC13, IER5, PHF20, PHF20L1, MYO1B, CLDN9, SIK3, SLC43A2, MBTPS1, SPIRE2, OTULIN, HOXA4, CITED2, WIPF1, AHCTF1, PLXNA2, FBXL7, STT3B, PRKAG2, ITPRID2, ABHD5, UBE2E3, CEBPA, TMEM92, CSPG5, MKRN1, RDH10, ZEB2, ZNF777, PIP5K1C, MAP3K5, MACROD1, BOD1, PTBP3, TSPAN14, NAA60, DVL1, KLHL30, USP36, PTPRA, TOMM40, BAIAP2, G3BP1, PLOD2, PWWP2B, CAPN5, ZNF280D, BASP1, MAP3K14, GTPBP1, GLS, CCDC88A, USP31, CDKN2D, ATXN2L, PELI3, MXI1, SPTBN1, HES1, RBPJ, FAM107B, COL5A1, CHST11, REEP3, HACD2, DIXDC1, TGFBR1, SUSD6, FAM219A, ZMIZ2, CIRBP, PDSS1, SOCS5, PIGQ, RBFOX2, BCL2, CUX1, TAL1, DEGS1, LRRK1, PIK3CA, RAB32, MAP1S, PDLIM4, NXF1, RFX7, ZNF598, WDR5, BMAL2, DTD1, ST8SIA6, HAPSTR1, OSTM1, PLEKHG4, RSAD1, PTPRF, SNRK, MTSS2, EIF5, RNF180, CHD3, EFNA5, TFEB, DDAH1, FKBP5, SCAF8, PIEZO1, ESYT2, YEATS2, SIX5, NUDT3, C2CD4B, FAM47E, SAC3D1, ELAPOR2, TEX261, CMTM4, DKK3, RAB35, UBE2H, SLTM, NUAK1, PLEKHA1, HDGF, MAPK1, OSGIN2, GAB2, RAI1, DNAJC25, SLC39A10, COMMD3-BMI1, CREBBP, DNAJC6, LYL1, REV3L, EXOC6, DUSP5, NSFL1C, MYH9, EIF3B, PRSS23, GMPR, GDF11, IGF1R, EHD4, ADGRA3, SRSF7, CHTF8, PARD3, NRIP1, PCDH1, ITPK1, UBE2Q1, SPRING1, LRCOL1, TRPM7, WWP1, HECTD4, PSKH1, AZIN1, PKIG, MGAT4A, ARID1A, SSBP4, CHST14, JUP, ZNF296, LNX2, TMCC1, PTPRJ, C10orf95, SIPA1L2, CRIM1, PABPC4, RAB11FIP2, TBC1D12, CWC27, HNRNPU, INO80D, WTAP, ITPRIPL2, CAV1, TP53I11, B3GLCT, GPR160, BAZ2A, VEZF1, CDK14, GTF2IRD1, VPS37D, GAA, USP22, RHPN1, BRF1, KCTD2, RPS6KA1, HECA, QSOX2, POFUT1, SLC44A1, FYTTD1, DONSON, HEBP2, POU2F1, ZBTB35, PLXNA4, SLC5A3, PPP6R2, E2F1, FAM193B, NTAN1, BCAR1, MAP3K20, SCN1B, MAPK6, HACD1, PANK4, SPAG6, HHIP, EPHX1, TMEM42, IGFBP2, GPR137C, ATXN2, PRKAR2B, LEMD2, ELK3, SCARF1, BMI1, NT5M, SFT2D3, EFHD2, CASZ1, TLCD3A, EOGT, CLIP2, ACSL3, HDGFL3, ADGRL2, MSL1, PBX3, NDFIP1, CCDC88C, ARSB, ROCK2, CEP68, GNPTAB, SLC25A37, JPT2, PNMA1, ACSF3, LRP5, R3HDM2, UBTF, WEE1, TUBA1C, TDRD10, EVC, FAN1, ST3GAL3, TBC1D16, ELL2, INPP5A, STK39, NCOR2, MARK2, KCTD3, FHIP2A, HAGH, ERCC1, RAVER2, SIAH2, PPM1F, PRXL2C, AMIGO1, DMWD, RAP1B, ABCB10, NACC1, ADGRA2, EXT1, ATF1, ICMT, JMJD1C, ENAH, FAM110D, SOCS1, BLOC1S3, SUGP2, FOXC2, ULK1, ZBTB24, CERS2, ZNF521, CRTC3, PTMS, ZSWIM7, CCNE2, STIM2, IMPDH1, ARID5A, CHLSN, USP6NL, COLGALT1, YPEL2, KLHL22, IDH2, PEX10, KIF13A, KMT2A, NELFCD, IGFBP4, EEIG1, POLG, FRMD4A, HDHD5, SESN1, CRTAP, IGF2BP3, RAP1GDS1, FHIP2B, ZMYM4, ZNF768, TMEM131, ZNF704, CLSTN1, PXMP2, ACTR10, NALF1, DENND1A, ZFHX3, DOCK5, DLGAP4, TLE5, TCF7, KCTD17, HNRNPR, ZNF860, APPL1, TRIM65, GALNT2, ARFGEF3, CLTB, CNOT6L, TSEN54, FNDC3A, DENND11, COPRS, SIRT1, MLLT3, ZNF532, H3-3A, PTPN9, IRAK3, HGSNAT, MEF2A, TMTC1, TYSND1, TYRO3, FAF1, ELOVL6, ENTPD4, GRIK4, SLC30A1, C2CD4A, AXIN1, MBOAT2, THAP12, RAB7A, FAM174C, RNF11, CCNYL1, PTGER1, RTN2, KDM3B, PRDM11, LCORL, ACVR2B, AP3D1, GRIN2D, CHST3, LCOR, DOCK7, MMP17, FBXO34, YWHAQ, GNB4, BMF, NXN, COBLL1, TBC1D14, ASXL1, SENP6, SMAD7, UBE2E2, ADCY7, CAPN2, SMIM13, MIOS, GNAI1, AP3M2, ANKRD9, LIPT2, ARID1B, NAB1, SLC25A10, ADARB1, TMCO1, MMP24, BCL9, MAPK3, STRN, TANC2, CLCF1, C11orf91, LIMS2, ANKLE2, DMTN, AHCYL1, PPM1A, ZBTB34, TLCD5, VRK1, ANKRD54, SBF1, PANK2, KMT5B, NPLOC4, MAN2A2, SOBP, PDGFB, SLC66A1, RMI2, YWHAH, KLF3, ACVR1, MAP2K2, PDGFC, THRA, SRSF2, SCAP, POU6F1, CHMP6, MSL2, USP10, RCN2, VSIG10L, FMNL2, RAB11FIP5, JRK, ADCY9, TACC2, CDK2AP1, TM9SF3, PHLDA3, RCC2, GJD3, LYN, ITGA6, CSGALNACT2, LRP11, PRKAR1A, ARIH1, ZFYVE9, ZYG11B, C3orf80, SMYD2, NR1D2, PINK1, RNF187, NADK2, NAGLU, XPO6, UBE2E1, RBM17, SRGAP1, LENG9, ZMIZ1, KIF1B, YTHDF1, ACVR2A, ACAT2, OTUD4, STRADB, AKAP12, SNX32, UPF1, TES, SMARCD2, PODXL, MARVELD1, METAP1, RASA2, YPEL3, SLC48A1, FBXO30, LARP4B, MBD2, CD164, AAK1, RHOQ, SLC9A5, KANSL1L, TMEM165, TMOD1, FGF18, EPHB2, MCUR1, DVL3, TLK2, QSOX1, EEA1, ADORA2A, PARP12, LIX1L, APP, CPT1A, STAT5A, LEPROTL1, SNX9, MAPKAPK2, CUL3, CIC, SPCS3, ATP8B1, ABHD15, CDK6, SMAD1, WDR1, PDCD2, CBFB, B3GNT2, ACACA, MALT1, WNT9A, SMAD9, TEAD4, C1QBP, TFAP4, ABHD17C, ADAM23, LPIN1, SAMD1, CGNL1, ZBTB8A, HNRNPA1L2, ARHGEF12, RRAS2, TBL1XR1, CDK13, WNK1, PDXP, MPST, GPT2, R3HDM4, KPNA1, PARVB, B4GAT1, TWF1, HOMER3, LSM11, SNTB2, NCOA1, SH3GL1, RNF214, GLCCI1, TPRG1L, DTWD2, MTHFD2L, ITPR3, TPM1, SMOX, YBX1, DUSP14, TASOR2, EXOSC6, SURF4, INPP1, NIT2, NME2, AFAP1L1, SMAD3, HSP90AA1, TCEA2, HIP1R, SIRT7, SNAI1, ADAP1, SCOC, DCHS1, TMCC3, SLC12A4, PDE8A, LRP12, LRP4, WTIP, GGA2, ARHGAP10, DICER1, OAF, TDRP, MARCKS, WDR26, FAM222A, LRRC37B, RAPH1, ROR1, ZNF783, RAB4A, ATE1, ABL1, PACS1, ATP13A1, UBP1, UBE2J2, INF2, PLEKHO1, MICALL1, GOLPH3, AGAP1, LRIG3, PPP2CB, TUBB2A, UGCG, AMFR, KRABD3, FBXL5, PPFIA1, MBOAT7, CLIP1, LYPLA1, HLCS, FXN, MSRA, SAMD10, SACS, SCARA3, HECTD2, PAXBP1, ZSWIM4, TLE3, GPS2, STXBP5, FAM43A, ABR, STK24, PLEKHF2, NDUFAF6, NIPAL2, IQCJ-SCHIP1, TCF3, TMEM259, ADO, BEND6, TRIM28, ELFN1, REXO1, PREP, TMEM150C, GPRIN1, PANK3, DAPK2, ST3GAL2, PHTF2, PIGX, BMP2K, SGPP1, SPMIP2, TMEM242, ERMAP, EPB41, P4HB, NAA25, SH3BP4, IFFO2, EXOSC2, LRRC8A, ADNP, TLK1, GADD45B, PLCB1, TPP2, MAST2, ELFN2, ZBTB8B, RNF152, RRBP1, MLLT6, RASGRF2, CPNE2, NT5DC3, GALNT10, FOXN2, LGR4, RAB21, LRRFIP1, RP9, PNKD, RAP2B, VANGL1, SOX13, NECAB3, HGS, CTCF, ERO1A, PLCG2, VIPR1, DNAJC21, HTRA1, ILF3, MAP2K7, AMIGO2, ZNF639, FOXK1, PARVA, ZNF771, FGF2, TOX2, SORBS1, STAT5B, ANO8, USP13, B4GALT7, USP14, TTC21A, MAP3K3
Column: MSB-17-e9760-s006.xlsx-A_HMGB1_HUVEC_pro-ENSEMBL
Caption: type were annotated using Chipseeker (Yu et al, 2015) and are listed in Dataset **EV2**  Dataset EV2  Click here for additional data file

Genes (1799): VPS4A, SFXN1, RSAD1, MEAF6, ETV6, LRP8, UBP1, GNG12, JPT1, LDLRAD3, ARID1B, ZNF521, LRRC75A, HIVEP2, P4HB, RPS6KA4, LRRC8D, BMI1, EPC1, FAM171A2, VCL, MMP15, CCDC117, GADD45B, SGMS2, ZNF445, PLCG2, INPP5A, CLIP1, RPS27L, PKM, PNMA1, CHST3, ANXA11, OTULIN, RNF169, AMIGO2, CDCA4, ATRN, TOX2, SLC25A29, TCF4, RIN3, INPP4A, NT5M, IQCJ-SCHIP1, URGCP-MRPS24, RERE, PPFIA1, PPP2R5C, LIMS1, NEK7, POGLUT3, RFX3, ADNP2, DLST, CYTH3, ITGA6, SAMD4A, RUNX1T1, WNK1, FOXC2, NPEPL1, KHNYN, DEK, PLEKHA8, CHMP6, SANBR, C17orf58, STIP1, EPN1, USP13, PLPP3, SCN1B, PER2, ADARB1, CCDC9B, PIP4K2B, NFYA, ARL8A, ABHD17C, PTPRB, FRAT2, LRP5, GNG10, TNFRSF11A, PFN2, SNAI1, KANK2, ZC3H12C, MAP3K20, SLC66A1, PPIF, SEC63, ULK4, PATZ1, FOXL2, GRK2, SMURF2, ACVR2A, RAVER2, SLC4A11, TRAP1, NT5DC3, EIF4ENIF1, PLEKHF2, NAXD, ANKRD52, ZNF319, AOPEP, HMGB1, KBTBD2, PITPNM2, FAM228B, RHEB, UBE2E3, CAV1, HOMER3, VEZF1, PHLDA3, LMO4, ABR, PLEKHG5, RAB11FIP2, GPAT4, MCU, PTAR1, TEAD4, MARCKSL1, KLHL42, DUSP10, SOX4, ZNF341, ARHGEF11, TRIM47, TET3, ZNF354A, GPR161, INTS15, ZHX2, LHFPL2, TBC1D9B, CUX1, CCNYL1, SPRING1, TMEM255B, ITSN1, VPS37D, UCK1, B4GALT7, ATP11A, ZNF710, SLC39A14, ELFN2, ACOT7, BAIAP2, ITPK1, CSGALNACT2, TUBB2A, CCDC71L, DDAH1, ADAM23, RRBP1, CDKL1, SUSD6, PTX3, DCLK2, DOCK7, NUDT19, SAC3D1, RAB15, DENND6B, RNF166, SLC5A3, KIAA1549, SLC7A6, SPCS3, SACK1G, ZFAND6, TDRD7, BLOC1S4, LUZP1, AKAP13, MAPK1, MYH10, AHCTF1, EDEM1, NXN, ARFRP1, MGAT4A, GNB5, IRF2, ATP2A2, TM6SF1, RP9, KANSL1L, TMEM263, NAB1, TP53I11, TJP1, GDPD5, TPRG1L, HDGF, SYT7, BAIAP2L1, MPND, RAB7A, BLOC1S3, TMEM92, RELT, CHAMP1, EVC, VWF, AKAP12, FBXO21, PELI3, SENP5, ZMYND11, QTMAN, ZBTB8B, LIN9, NHSL3, TBK1, FAM131C, XPO7, KIAA1958, RNF214, SMAGP, GAA, SLC8A1, RAP1B, ZNF853, PRKCA, SRXN1, MBTPS1, ERRFI1, FHIP2B, ZEB2, C11orf91, CHFR, SH3BP5, ZYG11B, CTAGE1, PCNX1, OGFR, PDIA6, RASSF3, ETS1, CROCC, ECI1, ZBTB46, ZBTB24, PTP4A2, PRKAR1A, FBXO30, SLC39A10, UST, IPO5, SH3RF1, FJX1, UBE2Z, SFMBT1, TMCC3, RELA, CBX6, RNF11, ZNF860, NT5C2, ACAT2, RNF217, UXS1, DNAAF9, RAD54L2, NRIP1, SLC16A3, MPP3, B3GNT5, STK24, FOXN2, SHROOM3, TERF2, RAN, TBC1D9, MEX3C, B3GALNT2, TMEM181, PDGFC, ELL2, SPINDOC, LIN7B, FIGNL2, PHF21A, ITGB5, SYPL1, BCAR1, HIVEP3, VPS13D, TLCD3A, ATP11B, CAMK2D, MARCHF6, TOB1, RADIL, SAMD1, ZMYM4, ICMT, USP3, BZW1, SLC43A2, MGRN1, DCTD, UHRF2, DPYSL2, RALB, MSRA, ST3GAL3, RILPL1, CXXC5, ZC3H7B, FMNL3, MACROD1, UNC119B, DYNLL1, TGFBR1, ZNF280D, TSPAN3, DYNC1LI2, EXOSC6, ITGAV, CACHD1, ELK4, CCDC88C, UPF1, LNX2, RASGRF2, ZFAND5, EXT2, DEDD, MCMBP, TM2D3, EIF3B, UBALD1, KPNA1, FAM43A, ZNF398, IGFBP4, STK39, ATPAF1, MCC, GPR150, TPM4, RHOQ, PSD3, MDFIC, ARHGAP42, PEX10, USP6NL, NFYB, CTPS1, GNPTAB, MLLT3, ENPP1, CEP170, PRDM11, TRIM24, UBE2D4, MISP3, SMARCC2, PLEKHG1, TEX261, LIFR, SENP6, CMTM4, LACTB, BAZ1B, HES7, NIT2, SIRT7, SOCS3, XYLT2, RNF220, CDC42, HACD1, DOCK5, MSI2, SSBP4, SEPTIN8, RMI2, ITSN2, PAIP1, MYRF, ZHX1-C8orf76, TLCD5, UBE2H, RAPH1, DNAJB1, JMJD1C, APPL1, ENTPD4, UBN2, VRK1, LAMC1, WRNIP1, TGIF2, ZNF639, PIK3R2, SCARA3, LIPT2, UBE2N, HTRA1, ELK3, TXNDC5, NPHP3, ATXN7L1, ZBTB38, OPN3, RNF144A, DPY19L3, TSPAN9, PLEKHG6, HTRA3, EOGT, ANKRD40, CSNK1E, TEX2, CAST, CCSER2, ELOVL6, FGF2, UBE2E1, ARHGAP20, LYN, PARVB, NAP1L4, USP49, CHAF1A, PLXNA2, TM9SF3, LTBP2, DCHS1, CEP170B, ANKRD13A, MAP3K5, SH3BP4, ZNF318, ARHGAP29, MAP4K4, RARG, NBL1, ATP1B3, ORAI2, NR4A1, FBXO33, USP24, YWHAQ, SSH2, E2F1, PTGER1, NFKBIA, PFKP, XPO6, PTOV1, PTBP1, RDX, PPP1R1B, KMT5B, HGS, TCEA2, PAQR8, EIF4H, ZNF598, TMEM165, PARVA, TMCC1, ATP5F1D, CRIM1, CREG2, ASXL1, ARFGEF2, GSK3A, ZDHHC14, ARHGAP26, SEMA4B, ARID2, SRGAP1, HP1BP3, SOCS6, LGR4, ZNF516, PNKD, SNED1, RAI1, TNFAIP2, R3HDM2, ACACA, ARHGAP17, WHAMM, PRXL2C, ALOX5AP, NTAN1, DNAJC6, TIRAP, KPNA4, HECTD4, MPST, PLCB1, BOD1, PROC, CDV3, RTN2, NALF1, SGPP1, RNF152, PPTC7, TK2, BRPF3, CEP68, LCORL, SMURF1, ASPSCR1, ZNF839, SLTM, RRAS2, ST3GAL5, MYO1B, PANK4, CREBBP, TATDN2, TIPE3, SRSF2, CPOX, MAP1LC3A, GJD3, MICALL1, COPRS, SBNO2, IBA57, CHST11, RNF180, TRIM65, SMARCD2, STK17A, METTL9, THAP12, ZNF580, HMGN1, C1orf122, DNMT3A, RNF187, PTPRE, RPS6KA1, AP2S1, SPAG6, SELENON, CLDN9, PIM3, TES, ADCY9, SNAPC4, TPP2, STK35, ELAPOR2, BCL9, EEA1, BCL2, TRRAP, MAPK3, USP36, ROCK2, GRAMD1A, DHRS13, ZFYVE9, APP, DVL3, NCOA5, MACO1, VPS26B, RAB21, SUGP2, PTPN9, RANBP9, FHIP2A, FNTA, CCNE2, WTIP, PRSS48, UNC5B, ZNF777, ADORA2B, ZFP64, ATP8B1, TBC1D16, PARD3, EHD4, ZNRF1, DYNC1LI1, VIPR1, JUP, UBE2Q1, XPNPEP1, FYN, PITPNA, MEIS2, CCDC138, H3-3A, SURF4, SETD7, CRACDL, AMFR, MAP2K4, MAPK8, ACVR2B, CHTF8, KCTD6, ANKRD44, P3H4, CLPTM1L, PABPC4, AKIRIN1, FRMD4A, ZBTB25, CDC42EP1, ZRANB1, OSBP, ADORA2A, LIMD1, SDK1, CLMB, DAPK2, DIDO1, CKAP5, CGNL1, HECA, MMP24, OGFRL1, NAMPT, POM121, CTBP2, HEY2, RFXAP, PREP, VASH1, ZSWIM4, NPTXR, NAV1, KLHL22, CMTM7, HOXB8, PXMP2, SLC4A7, MAP3K14, WDR5, FAM222A, RELB, ENAH, TJP2, CCDC88A, ACVRL1, ZNF652, GNAI1, MED26, RHOBTB3, ZNF296, PAWR, CTCF, PIGQ, DUSP14, KLHL5, HEBP2, CASD1, GNB4, YTHDF1, MIDN, JPT2, PTPN21, SIAH2, CCN2, GLIS3, CIRBP, STPG4, SERTAD4, VANGL1, GALNT2, MACF1, PIP5K1C, TPM1, NCOR2, AP3D1, CIC, CHST10, GTF2H5, TBC1D12, HDLBP, C1orf159, TNRC6B, EXT1, RAP1GDS1, ABHD17B, LIN54, TNS2, PACS1, ATXN7L2, PTEN, MAN1A2, CNIH1, TMOD1, TSKU, THAP1, MEF2A, MAPKAPK2, ZDHHC18, UBE3C, SUV39H2, RAPGEF1, PPP6R3, SMIM19, PLAU, WIPF1, ERN1, GTPBP1, CLN6, TOX, GPSM1, MBOAT2, PDGFB, SMAD7, MSL1, TMEM64, GMPR, TRIM33, RCC2, ATXN2L, ZFPM2, COLGALT1, CLCF1, TM7SF3, TCF12, AHCYL2, MACROH2A1, GLTPD2, LENG9, BACH1, CHPT1, NAA60, CDK6, PRKAG2, ME2, FAN1, ABHD3, SLC48A1, EXOSC2, RCN2, SESTD1, OAT, TMEM259, OAF, GCLC, SPATA20, AKAP1, SLC16A8, CABLES2, CPT1A, NDFIP1, JAK1, KLHL2, ZNF783, PIAS4, SOCS7, FRAT1, TMEM238, FOXN3, PWWP2B, ACVR1, GRSF1, RGL1, ZMIZ1, GNAQ, FGFBP3, SOS2, ERO1A, FAM107B, CKS2, ERMAP, MAST2, GSPT1, LRP12, TLE3, UBE2E2, SCAF8, ARHGDIA, ARSB, TRPM7, FBXO34, METAP1, IDH2, DLGAP4, ABTB1, TAL1, RAB11FIP5, TBC1D20, TDRD3, ARID4B, GET4, CHSY1, LAMP1, C3orf80, TACC2, SAP130, YEATS2, NFE2L2, LHFPL7, ADGRL2, HDAC7, REEP3, SNCAIP, SLC7A5, DCUN1D1, LYPLA1, CISD3, ADO, SIK3, PCDH1, STK3, C10orf95, MBOAT7, ABHD15, COBLL1, EP400, TARBP1, CAPN5, H2AZ2, FOXK1, GKAP1, STAT5A, ZBTB39, JOSD1, HES1, PTGS1, CDYL, WNT9A, BMF, HNRNPL, PRICKLE1, TMEM51, COQ2, YBX3, PRDM2, SIX5, SH2B3, KCTD18, GOLPH3, TFAP4, KHDRBS1, ZNF771, ARHGAP32, BCAR3, INTS6, ERCC1, LRP4, BMPR1A, SCAP, SCARF1, B4GAT1, RHOBTB1, SPMIP2, ZBTB35, PRKAR2B, ABHD5, HOXA4, PARP12, TMCO1, HDGFL3, SNX5, USP14, LRRFIP1, TUT4, SUN2, ARRDC2, LRRC8A, DNM2, MYO18A, BICRAL, SMAD3, SEPTIN9, OSGIN2, PDSS1, CAPN2, SEMA6B, RANBP1, PRSS23, HINT1, DVL1, DENND1A, PSKH1, SLK, STT3B, GRIN2D, RPS19, SYNGR2, PTPRG, SRSF4, ASAP1, PRSS27, MET, UBTF, GCLM, ZBTB7A, ASB1, GPR62, BCL3, PURB, CLK3, MOSMO, MIDEAS, DGKD, RFX7, CD81, SMAD9, FOXP4, TCF7L2, RUFY2, CDK13, RIC1, ZNF800, ARFGAP3, UBE2M, METTL2B, ANO8, FCHO2, ZNF768, AP3M2, LMTK3, CLUH, SLC2A8, MLXIP, FAM229A, ANKRD9, CDKN2D, USP31, DYNLL2, PTPRJ, LRRC47, PTPRA, PXN, PPM1A, TTC13, TLK1, MLLT6, MAP2K2, NCS1, FOXP1, UBE2O, GPR160, ABL1, RPP25, EIF1AD, NREP, CDC34, RAP2B, COLEC12, PPP3CB, KIFC3, SNX9, NXPH3, COL27A1, ITGB3, IGF2BP3, ASAP2, TP53BP2, CYB561, H6PD, DHH, CBFB, ELFN1, OSTM1, POU2F1, MTSS2, CPNE2, TBC1D8, PTMS, MKRN1, SAP30, PANK1, C2CD4B, NR3C1, INPP5F, BLMH, ZNF282, ATL2, XXYLT1, TOMM40, CHD3, CMPK1, VPS54, COL18A1, KIF13A, TMEM185B, CLTB, PLEKHO1, MBD2, CNOT3, ULK2, CUEDC1, ATP8B2, NAV2, SLC44A1, BRF1, PODXL2, ATF1, SPRY1, RBM17, BTG1, CHAC1, GATAD1, MAP2K7, HIVEP1, DENND1B, CASZ1, KMT2A, SOCS5, PIF1, NCOA1, CAMK2N2, ADAM10, CAPZA2, NUDT3, NCOA7, ARHGAP28, PTPN11, PPM1F, KCTD12, BEND6, GXYLT1, EFNA5, ITGBL1, RBPJ, RAB32, PHTF2, XPO4, ITGB1, STXBP5, QSOX2, DKK3, TMTC4, ILF3, SPTAN1, CBFA2T2, BAHCC1, FAF1, NFKBIZ, TYSND1, AKAP7, ABCA3, APLP2, PIM1, TRIM28, LIAT1, RYK, PRDM4, G3BP1, ACSL3, TCF3, TGFBRAP1, KATNBL1, ERI3, MAPK8IP2, YPEL2, PDS5B, SAMD4B, KLHL30, CITED4, THRA, SMARCA4, PELI1, SLC20A1, NDST1, RALGAPB, EPHX1, TMEM245, B3GLCT, SLC38A2, JARID2, BBOF1, GATAD2A, PDCD2, ARFGEF3, SORBS1, YWHAH, TLE5, PHC2, RER1, B3GNT2, KDELR2, STAG1, FAM124A, C9orf50, EI24, NUAK1, SMAD5, FXN, MTMR12, GAN, SOS1, RHBDF1, SPTLC2, DTX4, PHF20, PROS1, ULK1, INO80D, SPNS2, DCBLD1, DTD1, GRIK4, DDX47, ZNF653, FSTL3, TLCD1, C2CD4A, ITPKC, FAM219A, FBN1, MAP2K1, SLC9A1, REV1, C7orf25, AP1S3, ARHGEF10, ZSWIM7, MREG, NEDD4, DMTN, PAXBP1, CHRNA5, GJC1, KMT2B, BMP2K, SKIDA1, SBF2, TMEM242, CNOT6L, SCN8A, PLEKHG4, YWHAZ, INPP1, TMX4, TPK1, PKIG, GAB2, TAC4, SBF1, BMP4, TDRP, LRIG3, GDF11, YPEL3, RAD23B, LCTL, CCM2L, APPL2, MAP1B, AZIN1, B4GALT5, MFSD12, TMTC1, LCOR, CHD7, CCDC57, TWF1, CEBPA, YBX1, CDR2L, GAMT, STRADB, DTWD2, CD164, AAK1, RDH10, ACTR10, STRN, CERS2, MBD3, TMEM184B, ZNF423, RAP2A, HAPSTR1, SFT2D3, AHCYL1, PXYLP1, LARP4B, FGF18, VDAC3, SOBP, ARHGAP39, AJUBA, PEAK1, SLC52A1, IMPDH1, NCOA6, PYGB, WDR81, EFHD2, SLC7A2, GLUD1, GPR135, KCTD2, EML1, ZNF609, BLTP3A, TCF7, MTHFD2L, KLF3, CDK17, TFEB, SLC25A37, MAP3K3, CALM1, HECTD2, NECAB3, ITPKA, KRABD3, CAMTA1, MYO9B, KDM3B, LMBR1, ARHGAP10, NR1D2, SLC25A33, STAT5B, RNF216, RHOC, LRRK1, CCND2, ATRIP, SGSM2, IRF2BP1, MLYCD, IGF1R, BAZ2A, FNIP2, GGA2, LIMS2, ADAMTS7, TGFBR2, ATXN2, ADGRA3, ATP13A1, GARNL3, ZNF518B, CYRIA, NIBAN2, L3MBTL3, PIK3CB, MCUR1, TP53INP1, HNRNPR, KCTD17, HNRNPA1L2, WNT10A, FKBP5, AKT3, LRIG1, ESYT2, TMEM42, GLS, LARP6, ZBTB20, FLT1, CREM, GNAI2, VSIG10L, GPCPD1, LPIN1, ARRB1, MTMR10, ARHGEF37, IFFO2, ABCB10, GPX4, ACTR1B, USP28, IER5, TAF4, TAF5, IGFBP7, BAG3, ZNF746, COL5A1, PPP2CB, TSEN54, ITPRID2, XPO1, TWSG1, HAAO, PIEZO1, MYO15B, POLG, SPR, SLC30A1, SAMD13, KIF21B, ANKLE2, YAP1, SLC12A4, FAM53B, UBALD2, NRF1, UBXN2A, SACS, CITED2, COMMD3-BMI1, SLC25A24, ETS2, BPTF, SMAD6, PLEKHA1, HPCAL1, SLC71A1, TDRD10, CPNE5, LLGL1, QSOX1, PIGZ, EID2, CBX8, CWC27, WWP1, FOXK2, TBC1D14, BNIP3L, STAU1, POFUT1, ZNF704, DENND11, NOVA2, ADNP, PXK, LRRC37B, HACD2, VPS26A, SSH1, SH3PXD2A, FBXO45, TLK2, CRTC3, DIXDC1, EPS15, HIPK1, PIK3CD, SFPQ, CARHSP1, KLHDC2, GID8, N4BP1, ARHGEF12, EPHB2, KLF7, KIF1B, NXF1, MYO1C, PDIK1L, GNL3, SIRT1, ARIH1, SNTB2, DENND5A, ACSF3, ZNF592, ORAI1, TAF5L, CUL3, PAM16, DMWD, GIT1, ZFPM1, HAGH, SPTBN1, SESN1, PODXL, SNX32, MOV10, SLC9A5, PRDM15, RAB35, DHX32, AFAP1L1, CD34, NIPSNAP2, TPBGL, SYNJ2, OSBPL5, MLPH, DUSP3, POU6F1, SLC25A10, RC3H1, ZNF532, CLIC4, MAP6D1, FYTTD1, SOX13, UBE2I, TUBA1C, ACE, RHPN1, PBX3, MTURN, PRSS36, MYRIP, DNAJC5, PLCL1, USP12, AGAP1, FNDC4, SYNGAP1, STIM2, PRPF40B, NME2, DNAJC21, TRIO, NAALADL2, ADAP1, ADCY7, FRYL, CNNM4, TMEM131, GPRIN1, FBXL5, RASA2, TACC1, ROR1, MGAT5B, RAB4A, REV3L, SMAD4, DAP, GPS2, ARID1A, SMYD2, CLIP2, MSL2, ZFAND3, TRIOBP, MSANTD2, MSRB2, TMEM201, SHOC2, CCNJL, ITPR3, NPLOC4, ITPKB, ARF1, HAS3, UBN1, SRSF7, GNG5, CERS6, ZNF706, ID3, RNF135, ZMIZ2, SGPL1, NUFIP2, ARMC10, EVL, MMP17, PIGX, KDM7A, KLLN, CPSF6, UBE2S, FNDC3B, CAMSAP2, NAGLU, PDE8A, RGS7, KCTD3, DONSON, PMEPA1, DAB2IP, FBXL14, ANKH, UBE2J2, IFT54, DENND5B, MAPK6, CTF1, PTPRF, SNX24, FAM168B, RASIP1, TTLL11, GARRE1, PLXNA4, DUSP5, PLPP4, CSF1, NRG1, LEMD2, HTR7, ANKS6, GIGYF2, CAPN1, ZCCHC3, KLHL35, DEGS1, FMNL2, HDHD5, SOCS1, INAFM1, CREB3L1, MAP7D1, CAPRIN2, UBAC1, SHF, AHRR, FGD5, PC, SPPL3, SMAD2, MXI1, HNRNPU, SLC35E1, TNFRSF1B, RAB12, WEE1, SUMO2, CSPG5, SLC25A42, PIK3CA, SASH1, TASOR2, HEY1, PRKCE, MIB1, NATD1, NEDD4L, MARCKS, ECE1, SLC30A4, LIX1L, KEAP1, DNMBP, HLCS, KRAS, CDK14, USP10, HRH1, LRP11, DPY19L1, CORO1C, C1QBP, FDX1, NSFL1C, CRTAP, LTBP4, CDYL2, RPS6KA5, SPIN1, BASP1, FBXL7, CHLSN, FAM241A, LRCOL1, HGSNAT, EIF5, NACC1, TBL1XR1, MARK2, TSPAN5, BPNT2, SPSB1, CHMP5, TMEM150C, MRC2, PLOD2, CAMKK2, NAA25, ZBTB34, CHKA, ACVR1C, PDLIM4, GOLGA3, TIAM2, SMOX, AXIN1, ITPRIPL2, SNRK, PPP1R37, TNK2, TENT4B, TSPAN14, FAM47E, DISP3, OXR1, MAN2A2, TANC2, BMP2, SETD1A, CDK2AP1, SMAD1, BCAP29, TUBGCP2, CSK, OTUD4, JRK, NELFCD, SPRY4, AHDC1, DNPH1, CSNK1G3, TRAPPC3, PTBP3, WDR18, RNF227, PSIP1, PINK1, DIS3L, SIPA1L2, PPP6R2, CSRNP1, KIF27, ARFGEF1, TNPO1, TTC21A, RABEP1, MALT1, MARK1, INF2, MKI67, TTLL12, ZDHHC23, FAM174C, FAM193B, WAC, ZC3H7A, EPB41, BRI3BP, WDR1, CLSTN1, ANKRD54, RHOB, ADCY6, HOXA11, CMTM3, ARHGEF40, TET2, MAP2, UGCG, WDR26, SETD2, CEBPG, RALGDS, ELF2, SCCPDH, HOXB4, DHX9, USP25, SAMD10, PITPNC1, THSD7A, ILKAP, PDCD7, SMIM13, GALNT10, LEPROTL1, LSM11, CD47, PANK2, POGZ, TIMM13, PKIA, GPR137C, PI4K2A, BACE2, EXOC6, CBX4, SP1, NIN, GTF2IRD1, NDUFAF6, PPDPF, HIPK3, ATE1, PUF60, KDM1A, ZBTB8A, PHF20L1, PKNOX2, FCHSD2, CLCN7, PREX1, HSP90AA1, REXO1, CDC42BPA, NECTIN1, BMAL1, MIOS, APBA1, PANK3, NADK, ST3GAL2, SCOC, ATXN7, NADK2, ZBTB10, IKZF2, GPR157, INO80, HSD11B2, PLD2, HHIP, SVIL, GLCCI1, BANP, PGD, SPIRE2, PRNP, SF1, TRIM44, MRI1, STRN4, CHST14, TBCD, CERK, EEIG1, HIP1R, NOG, IRAK3, GPT2, WDFY3, SH3GL1, NFIA, MAP1S, FOXJ3, EDIL3, R3HDM4, BMAL2, MADCAM1, KAT2B, AGPAT2, EOMES, ZFAND4, PFKFB3, MARK4, YPEL1, DUS1L, AVEN, HMGA2, SGK3, GGACT, SEMA4D, MYH9, MYO5A, USP22, GNA12, ZHX3, TMED7-TICAM2, DNAJC25, MAP4K5, CAPN15, COTL1, TBC1D30, TAMALIN, KANSL1, ADGRA2, RILP, IGFBP2, IFFO1, LYL1, SERPINB6, ZNF664, GZF1, NR5A2, MPDZ, TYRO3, ZNF148, DAZAP1, HEG1, RBFOX2, AMIGO1, FERMT2, RNF146, NIPAL2, MARVELD1, HEXD, WTAP, KDM4B, DICER1, ST8SIA6, ZFHX3, ARID5A, CHMP4B, CINP, PDXP, FAM110D, ZNF618, FNDC3A, CRPPA
Column: MSB-17-e9760-s006.xlsx-A_HMGB1_HUVEC_pro-SYMBOL
Caption: type were annotated using Chipseeker (Yu et al, 2015) and are listed in Dataset **EV2**  Dataset EV2  Click here for additional data file

Paper: PMC8224457 (part 1 of 4)
